Paper: PMC8879709
Gene lists read by software from the paper's tables and supplementary files (Rummagene). Names were converted to human gene symbols, whatever the organism studied; row order is not kept.

Column: micromachines-13-00238.nxml--ID
Caption: the MIFC system. For statistical confidence, several thousand cells per sample have been analyzed (**Table 2**)  Conclusions of realized MIFC measurementsC1C2C3C4C5C6C7C8
Genes (6): C2 C5 C3 C7 C6 C4A
